Paper: PMC5966834
Gene lists read by software from the paper's tables and supplementary files (Rummagene). Names were converted to human gene symbols, whatever the organism studied; row order is not kept.

Column: v1.xml-Table_1-Cytokine
Genes (13): CALCA, CCL2, IL9, CSF2, IL5, IL17A, IL3, IL6, IL13, IL4, CSF3, IL10, IL2
